Paper: PMC3978168
Source: Rummagene, which extracts columns of genes from supplementary tables. Genes are given as human symbols even where the study used another organism, and not in the table's order.

Column: v1.xml-Table_2-Kinase
Genes (15): BTK, CAMK1, CHEK2, DYRK1A, ERBB4, HIPK2, IRAK4, JAK2, MAP2K1, MAP3K11, MAPK8, MARK3, RPS6KA5, STK11, STK3

Column: v1.xml-Table_2-Pomiferin_triacetatea_1
Genes (16): FLT1, NEK6, PAK4, PDK1, PIM1, PKD1, PKN2, PLK1, RIPK2, RPS6KA1, RPS6KB1, SGK1, SRPK1, SYK, TBK1, TTK
